Paper: PMC9949126 (part 1 of 2)
Gene lists read by software from the paper's tables and supplementary files (Rummagene). Names were converted to human gene symbols, whatever the organism studied; row order is not kept.

Column: media-5.csv--genesymbol_intercell_source
Caption: In parallel, using the OpenTargets and Omnipath databases (24,25), we identified 834 LR pairs (**Table S4**)
Genes (319): ADCYAP1, ADM, ADM2, AGRP, AGT, AMH, ANGPT1, ANGPT2, ANGPTL4, ANOS1, ANXA1, APOA1, APOA2, APOA4, APOB, APOC2, APOC3, APOD, APOE, ASGR1, AVP, BDNF, BMP1, BMP10, BMP15, BMP2, BMP3, BMP4, BMP5, BMP6, BMP7, BMP8A, BMP8B, BST2, BTN1A1, C1QL1, C4B_2, C6orf15, CALCA, CALCB, CALML3, CALR, CCK, CCL1, CCL11, CCL13, CCL14, CCL16, CCL17, CCL18, CCL2, CCL22, CCL5, CCL7, CCL8, CCN2, CD209, CD40LG, CD59, CD72, CEACAM6, CEACAM8, CGA, CGN, CHAD, CNMD, CNTN4, COL11A2, COL6A3, COL6A6, COL8A2, COMP, CRH, CSF1, CSF2, CSF3, CSF3R, CXCL1, CXCL10, CXCL11, CXCL12, CXCL13, CXCL2, CXCL3, CXCL5, CXCL6, CXCL8, CXCL9, DBP, DCN, DDR1, DKK1, DKK3, DLK1, DLL1, DLL3, DLL4, DPP4, DRAXIN, DUSP18, EDN1, EFEMP2, EFNA1, EFNA2, EFNA3, EFNA4, EFNA5, EFNB1, EGF, EPHA3, ERFE, FAM3B, FCN1, FCN2, FGF1, FGF10, FGF11, FGF12, FGF13, FGF14, FGF16, FGF17, FGF18, FGF19, FGF2, FGF20, FGF21, FGF22, FGF23, FGF3, FGF4, FGF5, FGF6, FGF7, FGF8, FGF9, FGFR3, FGFR4, FRS3, FSHB, FST, FYN, GCG, GDF1, GDF10, GDF11, GDF15, GDF2, GDF3, GDF5, GDF6, GDF7, GDF9, GHRH, GIP, GPHA2, HBEGF, HGF, HP, HPX, IAPP, ICAM1, IFNE, IFNG, IGF1, IGFBPL1, IL12A, IL12B, IL13, IL15, IL16, IL1A, IL1B, IL2, IL4, IL4R, IL6, IL7R, INS, INSL3, IZUMO1, JAG1, JAG2, JAM3, KDR, KITLG, KL, KMT2E, KNG1, L1CAM, LAMA1, LAMA2, LAMA3, LAMA4, LAMA5, LAMB1, LAMB2, LAMB3, LAMC1, LAMC2, LAMC3, LEP, LEPR, LFNG, LGALS9, LGI1, LHB, LIFR, LRFN5, LRRC4B, MDK, MST1, NID1, NLGN1, NLGN2, NLGN3, NLGN4X, NMB, NMS, NMU, NOG, NOTCH1, NPPA, NPPB, NPS, NPTX1, NPY, NR0B2, NRG2, NTN1, NTN4, NTS, NXPH1, NXPH2, NXPH3, OCLN, OLFM2, OSM, OXT, PAM, PCSK9, PDGFA, PDGFB, PDGFC, PDGFD, PDYN, PENK, PF4, PILRA, PLG, POMC, POSTN, PPBP, PRND, PSG7, PSG9, PTH, PTH2, PTHLH, PTN, PTPN11, PTPN6, PYY, RARRES2, RELN, RGMA, RLN2, RLN3, RPH3A, SCT, SEMA3A, SEMA3B, SEMA6B, SEMA6D, SHANK2, SHH, SI, SLIT1, SLIT2, SLIT3, SLITRK1, SLURP1, SLURP2, SOCS2, SPARC, SPP1, SST, TAC1, TEK, TGFA, TGFB1, TGFB2, TGFB3, THBS1, THBS2, THBS4, THPO, TLN1, TNC, TNF, TNFRSF1A, TP53, TPO, TSHB, TYK2, UCN, UCN2, UCN3, VCAM1, VEGFA, VIP, VTN, VWF, WNT3, WNT3A, WNT4, WNT5A, WNT7B, XCL1

Column: media-5.csv--genesymbol_intercell_target
Caption: In parallel, using the OpenTargets and Omnipath databases (24,25), we identified 834 LR pairs (**Table S4**)
Genes (334): ABCB1, ABL1, ACKR1, ACVR1, ACVR1B, ACVR2A, ACVR2B, ADA, ADAM15, ADCY1, ADCYAP1R1, ADGRA2, ADGRB1, ADGRL2, ADGRV1, ADRB2, ADRB3, AKT3, ALK, ALPK3, APLP1, APP, ARRB2, ASGR1, ASGR2, ATP2A2, BCR, BMPR1A, BMPR1B, BMPR2, BMX, BRS3, BSG, BTN2A2, BTN3A2, CAMKK1, CASP1, CASP3, CASP8, CD163, CD19, CD2, CD22, CD226, CD244, CD247, CD28, CD300LB, CD300LF, CD36, CD3E, CD3G, CD44, CD46, CD5, CD53, CD55, CD79A, CD79B, CDH10, CDH11, CDH5, CDK1, CDK2, CDK5, CDK6, CHEK1, CHI3L1, CHRM4, CHRNA2, CHRNA3, CHRNA5, CHRNB4, CMKLR1, CNTN1, CNTNAP1, CRHR1, CSF2RB, CSF3R, CSK, CSNK1A1, CTLA4, CTSS, CXCL12, CYP17A1, DCBLD2, DCC, DCLK3, DDR1, DPP4, EGFR, EIF2AK2, EP300, EPHA1, EPHA10, EPHA2, EPHA3, EPHA4, EPHA5, EPHA6, EPHA7, EPHA8, EPHB1, EPHB2, EPHB6, ERBB2, ERBB3, ESR2, F2R, FAS, FASLG, FCER1G, FCER2, FCGR2A, FCGR2B, FCGR2C, FES, FGFR1, FGR, FLOT1, FSHR, FURIN, FYN, FZD1, FZD10, FZD2, FZD3, FZD4, FZD5, FZD6, FZD7, FZD8, FZD9, GNAS, GP6, GPC2, GPC5, GPR20, GPR84, GRIA1, GRIN2A, GRIN2B, GRM1, GRPR, GSK3B, HCK, IGF1R, IL2RB, IL7R, ITGA4, ITGA6, ITGAM, ITGB1, ITGB2, ITGB3, ITGB4, ITGB5, ITGB6, ITGB7, ITGB8, ITK, ITPR1, IZUMO1R, JAK1, JAK2, JAK3, KDM3B, KDR, KIR2DL5A, KIT, KREMEN1, KREMEN2, LAT, LCK, LEPR, LINGO1, LMTK1, LPP, LRP1, LRP2, LRP4, LRP5, LRP6, LRRN3, LYN, MAPK11, MAPK14, MAPK7, MAPKAPK3, MC4R, MCAM, MDM2, MOG, MPL, MS4A1, MST1R, NCAM2, NCR2, NEGR1, NFE2L2, NMBR, NMUR2, NOS1, NOTCH1, NOTCH2, NOTCH4, NOX3, NOX4, NRXN1, NTRK2, NUCLEOLIN, OPRD1, PAK1, PDE4D, PDGFB, PDGFRB, PECAM1, PHB2, PIK3C2A, PIK3CA, PIK3CB, PIK3CD, PIK3CG, PIK3R1, PIK3R2, PIK3R5, PLAUR, PLCG1, PLCG2, PLD2, PLK1, PLK2, PLXNA1, PLXNA2, PLXNA4, PLXNB2, PLXNC1, PPARA, PRKAA1, PRKAA2, PRKAB1, PRKAB2, PRKACA, PRKAG1, PRKAG2, PRKCA, PRKCD, PRKCE, PRKCQ, PRKD1, PRKG1, PTGS2, PTH1R, PTK2, PTK2B, PTK7, PTPRB, PTPRC, PTPRD, PTPRE, PTPRF, PTPRG, PTPRJ, PTPRS, PTPRT, PTPRZ1, RACK1, RAF1, RAMP2, RAMP3, RARA, RGS2, ROBO2, ROR2, RORA, RPS6KA2, RPS6KA3, RPSA, RTN4R, RYK, SCN9A, SDC1, SDC2, SDC3, SIGLEC10, SLAMF1, SLC12A5, SLK, SMO, SMPD3, SOS1, SPN, SRC, SRPK2, STAB1, STAT3, STAT6, STK11, SYK, TEK, TGFB1, TGFBR2, THRB, THY1, TLR4, TLR9, TM4SF1, TMED5, TMEM219, TNK2, TREM2, TRPC4, TRPC6, TRPV4, TRPV6, TSHR, TSPAN1, TTR, TUBA1A, TUBA4A, TUBB, TXK, TYK2, TYRO3, UNC119, VEGFA, VIPR1, VRK2, WNT2, WNT3A, WNT6, XPO1, YES1, ZAP70

Column: media-13.xlsx-marker_stats_supp_table-gene; media-13.xlsx-marker_stats_supp_table-symbol
Genes (281): AASDHPPT, ABCB1, ABCG2, ABTB3, ACADM, ACOT11, ACSBG1, ACSS1, ADAM28, ADAMTS16, ADAMTSL1, ADGRF5, ADGRV1, AFF2, AGPS, AMZ1, ANK1, ANKRD30B, ANKRD55, ANLN, AP2A1, APBB1IP, ARHGEF26, ARHGEF28, ARL6, ARL8B, ARPP19, ASPA, ATP10A, ATP2B3, BCL7A, BLNK, BMPR1B, C3, CABP1, CACNA2D2, CACNG3, CACNG4, CADM3, CALM1, CALM2, CALM3, CBLN2, CBX6, CD22, CDH22, CDH7, CDK18, CERCAM, CHGB, CHM, CHRM2, CHST9, CLDN11, CLDN5, CLTCL1, CNDP1, COBLL1, COL12A1, COL24A1, COL5A2, COL5A3, COL9A1, COLEC12, COXFA4, CPNE7, CREG1, CRHR1, CSF2RA, CTXN1, CUX2, CX3CR1, CYP46A1, DCBLD2, DCHS2, DCN, DHX9, DLG5, DOCK2, DOCK8, DPP4, DPY19L1, DRC8, DYNLL1, EBF1, ECE2, EFHD2, ENC1, ENPP2, ENTREP1, EPAS1, EPHA3, ERMN, FAM3C, FBN2, FBXL16, FERMT1, FGF13, FGFR3, FILIP1, FLT1, FN1, FOLH1, FTH1, FYB1, GABRD, GAD1, GAD2, GALNT14, GALNT16, GAPDH, GDA, GLI3, GLIS1, GLRA3, GPR22, GREM2, GRIN3A, GRIP2, HGSNAT, HPSE2, HRK, HSP90AA1, IDS, IFITM3, IGF1, IGSF10, IGSF3, IKZF1, IRAG1, ITGA1, ITGAX, ITIH5, KCNIP2, KCNN3, KCNV1, KIAA1217, KIF16B, KIT, KLC2, LDB3, LHFPL3, LNX2, LRRN1, LY86, LYPD6, LYPD6B, MAG, MAL2, MAP1A, MAP1B, MCHR2, MCTP2, MECOM, MEGF11, MEGF8, MINAR1, MKX, MLIP, MOBP, MOG, MPC1, MROH7, MXRA7, MYO1F, MYO3B, MYRF, MYT1, NAPA, NGEF, NOTCH3, NTN1, ODR4, OLFML2B, OPALIN, OTUD3, P2RY12, PAMR1, PCP4, PCSK1N, PDGFRA, PGK1, PIEZO2, PIK3AP1, PIK3R5, PIP5K1C, PLEKHH2, PLPP4, PODXL, PPARG, PPARGC1A, PRAG1, PRDM16, PSMD14, PTPRN, PTPRU, PURG, RAB37, RANBP3L, RBM47, RBPMS, RELN, RFX4, RGMA, RGS10, RGS20, RGS5, RHBDF2, RHOBTB2, RNF152, RXFP1, SAMD5, SAMSN1, SCN1B, SCN3B, SDK2, SLC12A8, SLC19A1, SLC22A10, SLC24A4, SLC25A18, SLC26A4, SLC27A6, SLC2A1, SLC35F3, SLC4A4, SLC5A11, SLC60A1, SLC6A7, SLC7A5, SLCO1C1, SMOC1, SPHKAP, ST18, STK32A, STK32B, STMN2, STON2, STX12, SUCLG1, SULF2, SYK, SYNE2, SYNPR, SYT5, TAMM41, TBXAS1, TCERG1L, TESPA1, TEX2, TF, THEMIS, TLCD4, TLE4, TLL1, TMEM144, TMOD1, TMSB4X, TOX3, TPPP, TRABD2A, TRAF5, TRIM36, TSHZ2, TUBA1B, UBB, UBE2E3, UNC5D, VCAN, VGF, VPS45, VWF, WDFY4, WSCD1, XRRA1, YPEL5, ZBBX, ZNF385D, ZNF718, ZNF98, ZNRF3

Column: media-4.csv--ligand_complex
Caption: predict crosstalk between sender and receiver cells based on known LR interactions (Fig. 5A, **Table S3**)
Genes (375): A2M, ACTR2, ADAM10, ADAM12, ADAM17, ADAM23, ADAM28, ADAM9, ADAMTS3, ADCYAP1, ADGRB1, ADO, AFDN, AGRN, AGT, ALCAM, AMH, ANGPT1, ANGPT2, ANGPTL1, ANGPTL2, ANGPTL4, ANOS1, ANXA1, ANXA2, APOC2, APOD, APOE, APOO, APP, ARF1, ARF6, ARPC5, B2M, BCAN, BDNF, BGN, BMP6, BMP7, BMP8A, BSG, BTC, C1QB, C3, C5, CADM3, CALM1, CALM2, CALM3, CALR, CCK, CCN1, CCN2, CD22, CD24, CD34, CD38, CD47, CD59, CD99, CDH1, CEACAM1, CFH, CLEC11A, CNTN1, CNTN2, CNTN3, CNTN4, CNTN6, COL10A1, COL11A1, COL11A2, COL12A1, COL13A1, COL14A1, COL16A1, COL18A1, COL19A1, COL1A2, COL20A1, COL21A1, COL22A1, COL24A1, COL26A1, COL27A1, COL28A1, COL4A1, COL4A2, COL4A3, COL4A4, COL4A5, COL5A1, COL5A2, COL5A3, COL6A1, COL6A2, COL6A6, COL7A1, COL9A1, COL9A2, COL9A3, COPA, CORT, CRH, CSPG4, CUBN, CX3CL1, CXCL12, DCN, DKK2, DKK3, DLL1, DLL3, DLL4, DSCAM, ECM1, EDIL3, EDN1, EDN3, EFEMP1, EFNA5, EFNB2, EFNB3, EGF, ENTPD1, F11R, F8, FAM3C, FARP2, FBLN1, FBN1, FGF1, FGF11, FGF12, FGF13, FGF14, FGF17, FGF18, FGF2, FGF20, FGF22, FGF5, FGF9, FGFR3, FGL1, FN1, FNDC5, FRS3, FSTL1, FSTL5, GAD1, GAS6, GDF11, GNAI2, GNAS, GNB3, GPC3, GREM1, GRN, GSTM2, GSTO1, GSTP1, HAPLN1, HAS2, HGF, HLA-A, HLA-B, HLA-C, HLA-DMA, HLA-DMB, HLA-DPA1, HLA-DPB1, HLA-DRA, HLA-DRB1, HLA-DRB5, HLA-E, HLA-F, HMGB1, HRAS, HSP90AA1, HSP90B1, HSPA1A, HSPA4, HSPA8, HSPG2, ICAM2, ICAM5, IGF1, IGFBPL1, IGSF10, IGSF11, IL16, IL18, IL1RAPL1, IL34, INHA, IRAK4, ITGAV, ITGB2, ITGB3BP, JAG1, JAG2, JAM3, KITLG, L1CAM, LAMA1, LAMA2, LAMA3, LAMA4, LAMA5, LAMB1, LAMB2, LAMC1, LAMC3, LGALS1, LGALS3, LGALS9, LGI1, LGI2, LGI3, LGI4, LILRB4, LIN7C, LPL, LRIG1, LRIG2, LRP1B, LRPAP1, LRRC4B, LTBP1, LTBP3, MAML2, MEGF10, MFGE8, MIF, MMRN2, MRC1, NAMPT, NCAM1, NCAN, NECTIN3, NELL2, NFASC, NGF, NID1, NLGN1, NLGN2, NLGN3, NLGN4X, NPTX1, NPTX2, NPY, NRG1, NRG2, NRG3, NRG4, NRXN1, NRXN2, NRXN3, NTN1, NTN4, NTNG1, NTNG2, NTRK3, NXPH1, NXPH2, OLFM2, OMG, PAM, PCSK1N, PDAP1, PDGFA, PDGFB, PDGFC, PGF, PI16, PIGF, PKM, PLAT, PNOC, POSTN, PROS1, PRSS3, PSAP, PSEN1, PTDSS1, PTGS2, PTMA, PTN, QDPR, RARRES1, RARRES2, RELN, RGMA, RGMB, RIMS1, RIMS2, RPS19, RSPO2, RSPO3, RSPO4, RTN4, S100A1, S100A10, SCUBE2, SDC2, SELPLG, SEMA3A, SEMA3B, SEMA3C, SEMA3D, SEMA3E, SEMA3G, SEMA4A, SEMA4D, SEMA4F, SEMA5A, SEMA5B, SEMA6A, SEMA6B, SEMA7A, SERPINE2, SERPINF1, SFTPD, SHANK1, SIRPA, SIRPB2, SLC6A8, SLIT1, SLIT2, SLIT3, SLITRK1, SLITRK2, SLITRK3, SLITRK5, SORBS1, SPARC, SPON1, SPON2, SPP1, SPTBN2, SST, ST6GAL1, TAC1, TCN2, TF, TFPI, TGFA, TGFB1, TGFB2, TGM2, THBS2, THBS4, THY1, TIMP2, TIMP3, TLN1, TNC, TNFSF10, TNFSF12, TNFSF13B, TNR, VCAN, VCL, VEGFA, VEGFB, VEGFC, VEGFD, VIM, VWF, WNT2B, WNT5A, WNT7A, WNT7B, ZP3

Column: media-4.csv--receptor_complex
Caption: predict crosstalk between sender and receiver cells based on known LR interactions (Fig. 5A, **Table S3**)
Genes (357): ABCA1, ACKR3, ACTR2, ACVR1, ACVR1B, ACVRL1, ADAM22, ADAM23, ADCY1, ADCY7, ADCY8, ADCY9, ADCYAP1R1, ADGRA2, ADGRG1, ADGRL1, ADGRL4, ADGRV1, ADORA1, ADORA2A, ADORA2B, ADRA2A, ADRB1, ALK, ALOX5, ANTXR1, APLP1, APLP2, APP, AR, ATP1A3, AXL, BCAM, BEX3, BMPR1B, BMPR2, C1QBP, C3AR1, C5AR1, C5AR2, CACNA1C, CADM1, CALCR, CANX, CAV1, CCBE1, CCKBR, CD22, CD226, CD247, CD36, CD4, CD44, CD46, CD47, CD74, CD81, CD8A, CD9, CDH10, CDH11, CDH2, CDH5, CELSR1, CFTR, CHL1, CHRM3, CLEC14A, CLEC2D, CMKLR1, CNTN1, CNTN5, CNTNAP1, COLEC12, CRHR1, CSPG4, CX3CR1, DAG1, DCC, DDR1, DIP2A, DPP4, DSCAM, DYSF, EDNRA, EDNRB, EGFR, ENG, ENPEP, EPHA10, EPHA2, EPHA3, EPHA4, EPHA5, EPHA6, EPHA7, EPHA8, EPHB1, EPHB2, EPHB6, ERBB3, ERBB4, ESAM, ESR1, F3, FAP, FCGR2A, FGFR1, FGFR2, FGFR3, FLRT3, FLT1, FZD3, FZD4, FZD6, GABBR2, GFRA1, GLP2R, GP6, GPC1, GPC4, GPNMB, GPR171, GPR37, GPR37L1, GPR83, GREM2, GRIN2A, GRIN2B, GRIN2C, GRIN2D, GRM1, GRM3, GRM4, GRM5, GRM7, HAVCR2, HLA-DPB1, HTR2C, IGF1R, IGF2R, IL17RC, IL1RAPL1, IL1RAPL2, IL36R, IL6R, INSR, ITGA1, ITGA10, ITGA2, ITGA2B, ITGA3, ITGA4, ITGA5, ITGA6, ITGA7, ITGA9, ITGAL, ITGAM, ITGAV, ITGAX, ITGB1, ITGB2, ITGB4, ITGB5, ITGB8, KCND2, KCNJ4, KCNQ1, KCNQ3, KCNQ5, KDR, KEL, KIT, KLRC2, KLRD1, KLRG1, KLRK1, KREMEN1, LAIR1, LDLR, LEPR, LGR4, LGR5, LIFR, LILRB1, LINGO1, LPP, LRP1, LRP10, LRP2, LRP4, LRP5, LRP6, LRP8, LRRC4C, LRRTM2, LSR, LY96, LYVE1, MAG, MAS1, MCAM, MERTK, MET, MFAP3L, MILR1, MOG, MRC2, MYLK, NCAM2, NCSTN, NECTIN1, NECTIN2, NEO1, NETO2, NLGN1, NLGN2, NLGN3, NOTCH1, NOTCH2, NOTCH3, NOTCH4, NPFFR2, NPTXR, NPY1R, NPY2R, NPY5R, NRCAM, NRP1, NRP2, NRXN1, NRXN2, NRXN3, NT5E, NTRK2, NUCLEOLIN, OPRM1, P2RY12, P2RY6, PARD3, PDE1A, PDE1B, PDE1C, PDGFRA, PDGFRB, PECAM1, PILRA, PLAUR, PLD1, PLD2, PLPP6, PLXDC1, PLXDC2, PLXNA1, PLXNA2, PLXNA3, PLXNA4, PLXNB1, PLXNB2, PLXND1, PRTG, PTH1R, PTH2R, PTK7, PTPRA, PTPRB, PTPRC, PTPRD, PTPRF, PTPRG, PTPRJ, PTPRK, PTPRM, PTPRS, PTPRU, PTPRZ1, PVR, RAMP2, RET, RHBDF2, RNF43, ROBO1, ROBO2, ROBO3, ROBO4, ROR1, RPSA, RTN4R, RTN4RL1, RYR1, RYR2, S1PR1, S1PR3, SCARB1, SCN8A, SDC2, SDC3, SDC4, SDK2, SELP, SIGLEC10, SIRPA, SLC16A7, SLC17A7, SMAD3, SORCS2, SORCS3, SORL1, SORT1, SSTR1, SSTR2, SSTR3, STAB1, STAB2, STX1A, TACR1, TEK, TFR2, TFRC, TGFBR1, TGFBR2, TGFBR3, THY1, TIE1, TLR1, TLR2, TLR4, TLR6, TMIGD3, TNFRSF10B, TNFRSF10D, TNFRSF13C, TNFRSF14, TNFRSF19, TNFRSF1B, TNFRSF21, TNFRSF25, TRPC3, TRPC5, TRPM3, TRPV1, TSHR, TSPAN12, TSPAN14, TSPAN15, TSPAN5, UNC5A, UNC5B, UNC5C, UNC5D, VASN, VIPR1, VIPR2, VLDLR, VSIR, ZNRF3

Column: media-11.csv--gene
Genes (1663): ABCA2, ABCA3, ABCA7, ABCC10, ABCC5, ABCD4, ABHD11, ABHD12, ABHD14B, ABHD8, ABTB1, ACAA1, ACAA2, ACACB, ACAD10, ACAD11, ACADVL, ACAP3, ACBD4, ACSS1, ACTN4, ACTR1B, ADAM11, ADAM15, ADAMTS10, ADAMTS13, ADCK5, ADCY2, ADCY6, AGAP2, AGAP4, AGRN, AHI1, AIF1L, AIFM2, AIFM3, AKAP8L, AKT2, ALDH1L1, ALDH2, ALDOA, ALKBH5, ALS2CL, AMDHD2, AMPD2, AMT, AMY2B, ANAPC15, ANAPC7, ANGEL1, ANGEL2, ANGPTL2, ANK1, ANKDD1A, ANKRD10, ANKRD12, ANKRD13A, ANKRD13B, ANKRD29, ANKRD54, ANKRD9, ANKS3, ANKS6, ANKZF1, ANTKMT, AP1G2, AP1S1, AP4M1, APC2, APOE, APP, APRT, ARFGAP1, ARFRP1, ARGLU1, ARHGAP21, ARHGAP22, ARHGAP27, ARHGAP33, ARHGAP4, ARHGEF1, ARHGEF4, ARID1A, ARID4B, ARIH2, ARL16, ARL6IP1, ARL6IP4, ARPC5, ARPC5L, ARRB2, ARRDC1, ARSA, ASB1, ASB13, ASIC1, ASIC3, ASIC4, ASPHD1, ASPNAT, ASPSCR1, ATAD3B, ATF4, ATG16L2, ATG4D, ATOX1, ATP1A1, ATP1A3, ATP2B1, ATP5F1B, ATP5F1E, ATP5IF1, ATP5MC1, ATP5ME, ATP5MF, ATP5MG, ATP5MJ, ATP5MK, ATP5PO, ATP6AP1, ATP6V0C, ATP6V1A, ATP6V1B2, ATP9A, ATRX, AUP1, AURKAIP1, AVEN, B3GAT1, B3GAT3, B4GALNT4, B4GALT3, BAD, BAIAP2L2, BANF1, BAP1, BASP1, BATF3, BAZ1B, BBLN, BDH1, BEX2, BEX3, BLOC1S1, BLTP2, BMP1, BNIP1, BNIP3, BORCS8, BRAT1, BRD4, BRF1, BRI3, BRICD5, BRINP3, BRPF3, BRSK2, BSG, BTAF1, BTNL9, BUD31, C12orf57, C19orf25, C19orf53, C19orf81, C1QL2, C1QTNF4, C1orf122, C1orf159, C1orf56, C22orf39, C2orf72, C5orf63, C6orf136, C8orf82, CA11, CABLES1, CABP1, CACNA1H, CACNG2, CAD, CALM2, CAMK1, CAMK4, CAMKK2, CAMTA2, CANX, CAP2, CAPN3, CAPNS1, CAPRIN2, CARNS1, CASC3, CASKIN1, CBX6, CC2D1A, CCDC107, CCDC14, CCDC181, CCDC22, CCDC24, CCDC57, CCDC74A, CCDC85B, CCDC88B, CCHCR1, CCM2L, CCNL2, CCNQ, CCS, CCT2, CD22, CD276, CD99, CDAN1, CDC14B, CDC25B, CDC34, CDC37, CDC42, CDC42SE1, CDC50A, CDH24, CDK10, CDK16, CDK18, CDK20, CDK5, CDK5RAP3, CDK9, CDKL2, CEBPD, CELF4, CELF6, CELSR3, CENATAC, CEND1, CENPT, CEP131, CEP95, CERCAM, CERS1, CERS4, CES4A, CFAP119, CFAP210, CFAP410, CFAP69, CFAP70, CFLAR, CHADL, CHCHD10, CHCHD2, CHFR, CHGB, CHKA, CHLSN, CHMP1A, CHMP4B, CHMP6, CHRD, CHTF18, CIAO2B, CIAO3, CIRBP, CISD3, CIT, CLASRP, CLCN7, CLDND2, CLEC11A, CLEC2L, CLEC4G, CMC2, CMYA5, CNBP, CNIH2, CNTN1, CNTNAP1, CNTNAP2, CNTROB, COA3, COA5, COA8, COL11A1, COL11A2, COL16A1, COL18A1, COL20A1, COL23A1, COL26A1, COL5A3, COL6A1, COL6A3, COL7A1, COL9A2, COL9A3, COMMD4, COMMD6, COMTD1, COPG1, COPS5, COPS6, COPS9, COQ4, CORO6, CORO7, COX14, COX17, COX20, COX4I1, COX6A1, COX6B1, COX7A2, COX7C, CPAP, CPE, CPEB4, CPLX1, CPLX2, CPNE1, CPNE7, CPSF1, CPT1B, CREBZF, CREG2, CRELD2, CRIM1, CRIP3, CROCC, CRTC2, CSAD, CSF1R, CSKMT, CSRNP3, CST3, CTC1, CTNNAL1, CTNNB1, CTSA, CTSB, CTSD, CTSF, CTTN, CTXN2, CUEDC1, CUL9, CWF19L2, CXXC5, CYB561D1, CYB5R2, CYB5R3, CYBC1, CYP51A1, CYSTM1, CYTH1, DALRD3, DBI, DCAF11, DCAF8, DCTN3, DCUN1D1, DCXR, DDAH1, DDAH2, DDIT3, DDRGK1, DDT, DDX17, DDX24, DDX41, DDX51, DDX54, DEF8, DEK, DELE1, DENND3, DESI1, DGAT1, DGCR6, DGCR6L, DGKD, DGKQ, DHPS, DHRS4L2, DIO2, DISP3, DKK3, DMAP1, DMPK, DNAH1, DNAJA1, DNAJA2, DNAJB2, DNAJC14, DNAJC4, DNAL4, DNHD1, DNM2, DNPH1, DOC2A, DOCK6, DOHH, DOT1L, DPH7, DPM2, DPM3, DPP7, DPY19L2, DPYSL2, DRAP1, DRC4, DST, DUS1L, DUSP15, DUSP23, DUSP7, DVL2, DXO, DYNC1H1, DYNC1I2, DYNC1LI2, DYNLT1, E4F1, ECHDC2, ECHS1, EDF1, EEF1A1, EEF1B2, EEF2, EFS, EGFL8, EGLN2, EGR3, EID1, EIF2B5, EIF3E, EIF3K, EIF3L, EIF4A2, EIF4G1, EIF4H, EIF5B, ELAVL4, ELMO2, ELMOD3, ELOB, ELOF1, ELOVL1, EMC6, EME2, EMG1, EMID1, EML3, ENG, ENGASE, ENHO, ENOSF1, ENOX1, ENTR1, EOLA1, EOLA2, EPB41L3, EPB41L4B, EPHA10, EPHB3, EPOR, EPS8L2, ERBB3, ERCC1, ESF1, ESRRA, ESYT1, ESYT2, EVL, EXD3, EXOSC10, F8A1, FAAH, FADS3, FAHD2A, FAHD2B, FAM153A, FAM219B, FASTK, FAU, FBF1, FBH1, FBXL15, FBXL8, FBXO2, FBXO41, FBXO44, FBXO6, FBXO7, FBXW5, FBXW7, FDX2, FGF1, FGF17, FGFR3, FHIP2B, FHOD1, FLNB, FOXO4, FOXP1, FSD1, FTCD, FTH1, FTL, FYRD1, G3BP2, GAA, GABARAP, GABARAPL2, GABBR1, GABRA1, GABRB1, GADD45GIP1, GALT, GAPDH, GAS7, GATD1, GBA2, GBF1, GCC2, GCN1, GCSH, GDI1, GGT7, GHITM, GK5, GLS, GLTP, GMFG, GMPPA, GNAL, GNAO1, GNB1, GNB2, GNB3, GNG3, GOLGA3, GOLGA8A, GOLGA8B, GOLGA8N, GOT1, GP1BB, GPC1, GPCPD1, GPHRA, GPHRB, GPM6A, GPM6B, GPSM1, GPT, GPX4, GRAMD1A, GREM1, GRIK1, GRIN1, GRIN2C, GRIP2, GRK4, GSDMD, GSS, GSTK1, GSTP1, GTF3A, GTF3C5, GUK1, GYS1, H1-10, H2AZ1, HADHA, HAGHL, HAPLN2, HAPLN4, HAUS7, HCFC1R1, HDAC3, HDAC5, HDAC6, HDAC7, HDDC3, HDHD5, HERPUD1, HES4, HES6, HEXD, HGS, HHATL, HID1, HIF3A, HILPDA, HINT1, HIP1R, HLF, HMGB1, HMGN1, HMGN3, HMOX2, HNRNPA1, HNRNPA2B1, HNRNPH2, HNRNPL, HOMER3, HPN, HPS1, HSBP1, HSBP1L1, HSF1, HSF4, HSP90AA1, HSP90AB1, HSP90B1, HSPA12B, HSPA13, HSPA1B, HSPE1, HTATSF1, HTT, HYAL2, HYI, HYOU1, ID1, ID3, IDS, IFI27L2, IFI44, IFI6, IFT172, IFT20, IFT57, IGLON5, IL11RA, IL17RC, IL34, IMMP1L, INAFM2, ING4, ING5, INPP1, INPP5J, INTS11, IQCK, IQSEC1, IRAK1, ISCU, ISOC2, ITGA7, ITGAX, ITGB3BP, ITGB4, ITM2B, ITPKB, IZUMO4, JRK, KANK3, KAT2A, KCNAB2, KCNAB3, KCNH3, KCNIP2, KCNIP4, KCNJ6, KCNN1, KCNQ2, KCNT1, KCTD16, KCTD17, KDM4B, KEAP1, KHDRBS1, KIAA0319L, KIAA0930, KIAA1755, KIF1A, KIF1B, KIF1C, KIF22, KIF3A, KIF5A, KIF5C, KIFC2, KLC4, KLF13, KLHDC4, KLHL17, KLHL21, KMT2E, KRR1, KXD1, L3MBTL1, LAGE3, LAMA5, LAMB1, LAMTOR2, LAMTOR4, LAMTOR5, LAS1L, LAT, LCAT, LCN12, LCNL1, LDLRAP1, LEMD2, LENG8, LETMD1, LGI3, LGI4, LIMD2, LIME1, LIMK1, LIMS2, LKAAEAR1, LMO4, LMTK1, LOC102724023, LONP1, LPAR6, LPCAT1, LRCH4, LRRC75A, LRWD1, LSM3, LSR, LSS, LTC4S, LTO1, LUC7L, LYNX1, LYSMD4, LZTR1, LZTS3, MACF1, MAG, MAGEH1, MAMDC4, MAN1A2, MAN2A2, MAN2C1, MAP1B, MAP2, MAP2K2, MAP2K5, MAP3K14, MAP3K20, MAP3K3, MAP3K6, MAP4K5, MAP9, MAPK1, MAPK11, MAPRE2, MAPT, MARCKS, MAT2A, MATCAP1, MATK, MAU2, MBD3, MBD6, MBP, MCF2L, MCM7, MCRIP2, MED19, MED23, MED24, MED9, MEGF8, MEIS3, METRN, METTL25B, METTL3, MGST3, MICA, MICAL1, MICAL2, MICAL3, MICALL2, MICOS10, MIEN1, MIGA2, MINK1, MISP3, MKNK1, MLF2, MLST8, MLXIPL, MMD2, MOAP1, MOBP, MOG, MOK, MORF4L1, MOSPD3, MOV10, MPHOSPH8, MPHOSPH9, MRNIP, MROH1, MRPL12, MRPL2, MRPL27, MRPL36, MRPL38, MRPL41, MRPL43, MRPL51, MRPL52, MRPS21, MRPS24, MRPS25, MRPS26, MRPS34, MRPS6, MT-ATP6, MT-ATP8, MT-CO1, MT-CO2, MT-CO3, MT-CYB, MT-ND1, MT-ND2, MT-ND3, MT-ND4, MT-ND4L, MT-ND5, MT-ND6, MT1E, MT1M, MT2A, MT3, MTFR1L, MTHFD1L, MTHFR, MTPN, MTURN, MUS81, MVD, MYDGF, MYG1, MYL11, MYL5, MYL6B, MYO15A, MYO15B, MYO9B, MYT1L, MZF1, MZT2A, MZT2B, NAA10, NAA38, NACA, NACC2, NANOS3, NAP1L1, NAP1L2, NAP1L3, NAP1L4, NASP, NAT9, NBEAL2, NBPF11, NCAN, NCBP2AS2, NCDN, NCKAP1, NCKIPSD, NCLN, NCOR1, NDRG2, NDRG3, NDUFA1, NDUFA11, NDUFA12, NDUFA3, NDUFA6, NDUFAF3, NDUFAF8, NDUFB1, NDUFB10, NDUFB2, NDUFB3, NDUFB8, NDUFS5, NDUFS7, NECAB1, NECAB3, NEFH, NEFM, NEGR1, NEIL1, NEMF, NENF, NEURL1, NFATC4, NFIA, NFIC, NFIX, NFKBIL1, NHERF2, NHP2, NICN1, NIPAL2, NISCH, NKAIN4, NME2, NME3, NME4, NOMO1, NOVA2, NOXA1, NPDC1, NPEPL1, NPIPA1, NPIPA2, NPIPA5, NPM2, NPM3, NQO2, NR3C1, NRBP2, NRIP3, NRXN1, NSF, NSG1, NSMF, NSUN2, NSUN5, NT5C2, NTM, NTRK2, NUBP2, NUCB1, NUCKS1, NUDT2, NUDT5, NUMA1, NUP210, NXF1, OAZ1, OBSCN, OBSL1, OCIAD1, ODAD3, OGA, OGFOD2, OGT, OPLAH, OPRK1, OPTN, OSBP, OSBPL7, OST4, OSTF1, P2RX6, P3H3, P4HTM, PABPC1, PABPN1, PACS2, PACSIN1, PACSIN3, PAGR1, PALD1, PAM16, PAN2, PANX2, PAPSS1, PAQR6, PARP2, PARP6, PAXX, PBX2, PC, PCBD1, PCBP1, PCBP2, PCBP4, PCDH20, PCDH9, PCED1A, PCNT, PCP4, PCSK1N, PCSK4, PCSK6, PDCD5, PDE2A, PDIA2, PDPR, PDXK, PDZD4, PDZD7, PEAR1, PEBP1, PEMT, PET100, PEX10, PEX39, PFDN2, PFDN5, PFDN6, PFKFB3, PGAP2, PGBD5, PGGHG, PGK1, PGLS, PHACTR1, PHC1, PHF1, PHKA2, PHLDB1, PHPT1, PHYKPL, PI16, PICK1, PIDD1, PIGF, PIGQ, PIGV, PIK3R1, PILRB, PIN1, PINK1, PIP5K1C, PKD1, PLA2G4B, PLA2G4C, PLAAT3, PLCB2, PLCB3, PLCG1, PLCH2, PLD2, PLEKHB2, PLEKHH1, PLEKHJ1, PLEKHM2, PLK3, PLPP7, PLXNA1, PLXNB1, PLXND1, PNCK, PNKD, PNMA1, PNMA2, PNMA3, PNPLA6, PNPLA7, POLD4, POLE, POLR2H, POLR2I, POLR2J, POLR3F, POM121, POM121C, POMGNT1, POMP, POMT1, POU6F1, PPFIA4, PPIA, PPIE, PPIG, PPIP5K1, PPP1R10, PPP1R12A, PPP1R14B, PPP1R16B, PPP1R35, PPP1R37, PPP1R3F, PPP1R7, PPP2R5B, PPP3CA, PPP3CB, PPP3R1, PPP6R3, PPT1, PRADC1, PRCD, PRDM2, PRDX2, PRELID1, PRELID3A, PRKAB2, PRKAR1A, PRKCB, PRKCE, PRKRIP1, PRMT1, PRPF40B, PRR12, PRR3, PRR7, PRRC2A, PRRT2, PSD, PSD3, PSIP1, PSMB10, PSMD10, PSMD2, PSMD8, PSME2, PTDSS2, PTGDS, PTMA, PTOV1, PTP4A3, PTPRN, PTTG1IP, PUSL1, PWWP3A, PXMP2, QRICH2, QTGAL, QTRT1, RAB11B, RAB11FIP3, RAB15, RAB26, RAB37, RAB4A, RABEP1, RABEP2, RABL2A, RAC1, RALA, RALGDS, RAMP1, RAMP3, RANBP10, RANGRF, RAP1GAP, RAPGEF3, RAPGEF4, RASGRF2, RASGRP2, RASL10A, RASSF1, RASSF4, RAVER2, RBCK1, RBFA, RBFOX3, RBIS, RBM5, RCAN1, RCE1, RCN2, REEP1, REEP2, RELL2, REPS1, RETREG1, REX1BD, REXO4, RFC4, RGCC, RGL2, RGS11, RGS12, RGS6, RHBDD3, RHBDF1, RHBDL1, RHEBL1, RHOB, RHOT2, RHPN1, RIMKLB, RIPK1, RLF, RNASEH2C, RNASEK, RNASET2, RNF11, RNF112, RNF157, RNF181, RNF208, RNF25, RNF7, RNPEPL1, ROBO3, ROGDI, ROMO1, RPAIN, RPL10, RPL11, RPL12, RPL13A, RPL17, RPL18, RPL21, RPL22, RPL23, RPL23A, RPL24, RPL26, RPL27, RPL27A, RPL28, RPL29, RPL30, RPL32, RPL34, RPL35, RPL35A, RPL36, RPL36A, RPL36AL, RPL37, RPL37A, RPL38, RPL39, RPL4, RPL41, RPL5, RPL7, RPL7A, RPLP1, RPLP2, RPN1, RPP21, RPP25, RPS10, RPS11, RPS12, RPS13, RPS14, RPS15, RPS15A, RPS16, RPS18, RPS19, RPS19BP1, RPS20, RPS21, RPS23, RPS24, RPS25, RPS26, RPS27, RPS27A, RPS27L, RPS28, RPS29, RPS6KB2, RPS6KL1, RPS7, RPS8, RRP1, RRP8, RSAD1, RSF1, RSKR, RSPH14, RSRP1, RTEL1, RTF1, RTL5, RTN1, RTN4, RUBCN, RXFP1, RYR3, S100A1, S100B, SAP25, SARM1, SAT2, SBF1, SCAMP5, SCN1B, SCN2A, SCN4B, SCNN1D, SCRIB, SCRN2, SCRT1, SCRT2, SDHAF1, SDR39U1, SEC31B, SEC61A1, SEC62, SELENOF, SELENOH, SELENON, SELENOO, SELENOW, SEMA3B, SEMA4G, SEPTIN7, SERBP1, SERF2, SERINC1, SERPINI1, SET, SETD4, SETD6, SFMBT2, SFSWAP, SFXN5, SGSM2, SGSM3, SGTA, SH2B1, SH2B2, SH3GLB2, SHANK3, SHARPIN, SHC1, SHC2, SHISA4, SHISA8, SIGIRR, SIRAL2, SIVA1, SLC12A9, SLC19A1, SLC22A17, SLC25A11, SLC25A29, SLC25A39, SLC29A2, SLC29A4, SLC35H1, SLC38A3, SLC44A2, SLC4A10, SLC5A6, SLC6A1, SLC6A7, SLC7A6, SLC9A5, SLIRP, SMAD3, SMDT1, SMG5, SMIM17, SMIM26, SMIM29, SMIM45, SMOC1, SMOX, SMPD3, SMPD4, SNCA, SNN, SNRNP70, SNRPG, SNRPN, SNX22, SOBP, SOHLH1, SORBS3, SORL1, SOX15, SPA17, SPACA6, SPACA9, SPAG7, SPATA20, SPATA33, SPEF1, SPEG, SPG7, SPHK2, SPIRE2, SPMIP6, SPNS2, SPOCK2, SPON2, SPPL2B, SPRYD3, SPSB3, SPTBN4, SRA1, SRP14, SRPK2, SRPK3, SRRM3, SRRM4, SRRT, SRSF5, SRSF6, SSBP4, SSR2, SSTR2, ST13, STAB1, STAC2, STAG2, STARD3, STARD9, STK11, STK11IP, STK36, STMN1, STMN3, STRC, STUB1, STX10, STX7, SUB1, SUGP2, SULT4A1, SUMO2, SURF2, SV2B, SWI5, SYMPK, SYNC, SYNGAP1, SYNGR1, SYNM, SYP, SYT1, SYT2, SYT4, TACC1, TAF1C, TAF7, TARBP1, TARBP2, TAX1BP1, TBC1D13, TBC1D2, TBC1D31, TBC1D9B, TBCD, TBKBP1, TBX2, TCAF1, TCF25, TDRD9, TDRP, TECPR1, TEDC1, TEDC2, TELO2, TEPSIN, TERF2IP, TFEB, TFRC, TGFBR3L, THAP7, THBS3, THEM4, THEM6, THOC1, THRB, TIMM13, TIMM8A, TMA7, TMBIM6, TMC6, TMED2, TMEM125, TMEM126B, TMEM132E, TMEM141, TMEM14B, TMEM151B, TMEM191B, TMEM191C, TMEM208, TMEM219, TMEM221, TMEM235, TMEM256, TMEM258, TMEM259, TMEM265, TMEM268, TMEM63A, TMEM74B, TMEM80, TMSB4X, TMUB1, TMX4, TNFRSF25, TNFRSF6B, TNK2, TNS2, TNXB, TOM1L2, TOMM6, TOMM7, TOP3B, TOP6BL, TP53TG5, TPCN1, TPD52L2, TPPP, TPRG1L, TRABD, TRADD, TRAPPC12, TRAPPC6B, TRIM17, TRIM3, TRIM41, TRIM66, TRIP6, TRMT112, TRMT2A, TRMT61A, TRMU, TRO, TRPM2, TSC22D1, TSEN54, TSLIG1, TSNAXIP1, TSPAN4, TSPOAP1, TSPYL4, TTC14, TTC7A, TTC9B, TTL, TTLL12, TTLL3, TTR, TTYH1, TUBA1A, TUBA1B, TUBB, TUBB2A, TUBGCP6, TXNL4A, U2AF1L4, UAP1L1, UBA7, UBAP1L, UBB, UBE2M, UBE2S, UBE2Z, UBL5, UBQLN2, UCKL1, UCN, UGGT2, ULK3, UNC80, UPF2, UPK3BL1, UPP1, UQCC3, UQCR10, UQCR11, UQCRH, UQCRQ, USP11, USP20, USP31, USP36, USP40, USP49, USP7, UXT, VAMP1, VAMP2, VAPA, VARS2, VGF, VGLL4, VKORC1, VPS25, VPS28, VPS39, VPS9D1, VSIR, VSTM2B, VWA5B2, WASF1, WASHC1, WASHC2A, WBP1, WDR13, WDR17, WDR19, WDR27, WDR54, WDR83OS, WDR90, WSB1, YJEFN3, YJU2B, YPEL3, YWHAB, YWHAE, YWHAG, ZBTB1, ZBTB16, ZBTB20, ZBTB47, ZBTB7A, ZBTB7B, ZC3H13, ZC3H6, ZCCHC2, ZCRB1, ZCWPW1, ZDHHC11B, ZER1, ZFAND2A, ZFAND2B, ZFAND5, ZFP62, ZFPM1, ZFR2, ZFTRAF1, ZFYVE16, ZFYVE19, ZFYVE27, ZGLP1, ZMAT5, ZMIZ1, ZMIZ2, ZMYND19, ZNF117, ZNF135, ZNF266, ZNF276, ZNF334, ZNF335, ZNF337, ZNF33A, ZNF341, ZNF449, ZNF467, ZNF512B, ZNF514, ZNF524, ZNF641, ZNF655, ZNF692, ZNF74, ZNF783, ZNF785, ZNF789, ZNF83, ZNF84, ZNF875, ZNG1A, ZNG1E, ZNHIT1, ZSWIM8, ZYG11B
